Source: Rummagene, which extracts columns of genes from supplementary tables. Genes are given as human symbols even where the study used another organism, and not in the table's order.

Genes (8): CD274 CD40 CD47 CD70 CTLA4 PVRIG TIGIT VSIR
Column: fimmu-15-1379622.nxml-Table_1-ICPs

Paper: PMC11024234
